Source: Rummagene, which extracts columns of genes from supplementary tables. Genes are given as human symbols even where the study used another organism, and not in the table's order.

Genes (208): AHCYL1, ALDH1L1, AMPD2, AMZ2, ANKRD12, AOPEP, AP3M2, APBB3, ARFIP2, B4GALT2, B4GALT5, BAP1, BCKDHB, BDP1, BID, C1orf21, CALML3, CAPRIN1, CCSER2, CDC42EP5, CDH5, CDKN2B, CENPT, CHCHD10, CITED2, CKB, CLASP1, CLDN17, CNOT1, CNPY2, COMMD9, CREG1, CRIP2, CRISP3, CRLS1, CRYAB, CRYBG2, CSNK1E, CTSH, CYB561, CYB5R1, DAP, DHFR, DMAC2L, DOCK9, DSG1, DUSP26, EBNA1BP2, EDN3, EEF1G, EEIG1, EHD4, EIF5, ELAC1, ELP1, ENAH, EPB41L3, ERI3, ERRFI1, EYA2, F11R, FAM43A, FEZ2, FIBP, FNDC4, FRAT2, GAK, GCNT2, GID4, GLT8D1, GOLM2, GPC4, GPD2, GPR180, GPR87, H2AC25, HADH, HEPHL1, HERC4, HIF3A, HIGD2A, HOXB7, HPF1, HR, HSPB8, IFRD1, IKBKG, ILF2, IMMP1L, JADE2, JMY, KCNH2, KCTD12, KIAA0930, KIF15, KLF6, KLHDC8B, KLHL21, KRT17, KRT5, KRT8, LCE3D, LPAR6, LSM4, LY6D, LY6E, LYPD3, LYPLA1, MAF, MAL, MAP2, MAP2K2, MCM4, MED24, MORF4L2, MRFAP1, MSMO1, NCOR1, NEO1, NEU1, NGRN, NIT1, NOMO3, NOXA1, NPEPPS, NT5C2, NUDT8, PAM, PHB2, PIH1D1, PIM3, PIN1, POGLUT1, POLB, POP4, PPP1R14C, PRKCSH, PRKDC, PRSS3, PSMB3, PSMC3, PTEN, RAB20, RAB27A, RAB3D, RAB4A, RASIP1, RBL2, RBMX, RECQL5, RHEX, RIOK3, RNF26, RNF39, RPL18, RPN1, RPS6KA1, RPS6KA3, RUSC1, S100P, SCEL, SEC13, SELENOS, SF3B1, SIGLEC8, SKA2, SLFN11, SMARCC1, SMC3, SMC6, SMIM29, SNRPA, SORBS2, SPINK5, SPINK7, SPRR1A, SPRR3, SRXN1, STOML2, STUB1, SVIL, SYF2, SYNGAP1, TAF11, TBXAS1, TCEAL4, TM4SF1, TMEM106C, TMEM9, TMOD3, TMPRSS11B, TOMM40, TPRG1, TSPOAP1, UACA, UAP1, UCP2, UQCR10, USP15, USP9X, VMP1, WDR18, WNK1, YBX3, ZBTB11, ZFP91, ZNF117, ZNF593
Column: 1471-2164-9-64-S5.doc-0-Symbol
Caption: observed 246 tags differentially expressed between NC tissue and CIN III [see Additional file **5**]  Additional file 5Genes differentially expressed between normal cervical epithelium and severe dysplasia. Scales tags differentially expressed between normal and CIN III  Click here for file

Genes (106): AHDC1, ALDH16A1, ANXA11, ARHGAP32, ATG16L2, ATG5, ATP10B, ATP5MG, ATXN7, B3GNT3, B3GNT8, B4GALT5, BASP1, BCAP31, C1R, C1orf54, CAPN13, CAPRIN1, CCL3L1, CCNL1, CHFR, CHMP1A, CHMP4C, CLASP1, CP, CTSD, CTSH, CYB5R1, CYP24A1, DMWD, DTYMK, DUSP12, DUSP26, EEF1G, EXOC4, FBXO44, FBXO9, FDFT1, FOXK2, FRMD5, GALM, GCNT2, GDPD3, GFM2, GNLY, GRSF1, GSTM4, H3-3B, HSBP1, HTATSF1, IFNGR2, IGL, IKBKG, IL10RB, JADE2, KCTD12, LUZP2, MIF, MLLT6, MMAB, MRFAP1, MRPL17, MT1F, MUC20, MVD, NCLN, NDUFB1, NKIRAS2, PANK2, PCBP2, PDS5B, PECAM1, PER3, PLCB1, PTP4A3, RAB1A, RPL34, RPS24, RUBCN, SERPINB3, SLC16A3, SLFN11, SMARCC1, SMC3, SNRPA, SNX4, SPIRE1, SRPRB, STMN3, THSD1, TK1, TMCO4, TMEM106C, TMEM25, TPI1, TPMT, TSPYL2, TTYH3, TUG1, TYMS, VEGFA, WDR18, WIPF1, ZBTB7A, ZNF205, ZNF587
Column: 1471-2164-9-64-S2.doc-0-Symbol
Caption: compared between CINI/II tissue samples (libraries M1-6) and CIN III libraries (C1-6). This identified 1**2**  Additional file 2Genes differentially expressed in the later stages of neoplasia. Scales tags differentially expressed between CIN I/II and CIN III  Click here for file

Genes (152): ACOX2, ADAP1, AHCYL1, ALDH1L1, AMZ2, AOPEP, APBB3, ARHGAP21, ARHGEF11, ARHGEF26, ATN1, BDP1, CALM3, CALML3, CASC3, CCSER2, CEBPG, CENPL, CHFR, CIDEA, CKAP2, CLIP4, CNOT1, COMMD4, CPD, CRIP2, CRLS1, CTNNBIP1, CYB561, DCTN1, DHCR7, DHRS7, DHX32, DHX9, DMAC2L, DPM3, DVL2, EEIG1, EHD1, EIF4B, ELAPOR1, EPB41L3, ETF1, ETFB, EXOC4, EYA2, FANCI, GATAD1, GGT1, GLE1, GMDS, GPN2, GRB7, GRSF1, HEPHL1, HLA-A, HMG20B, HNRNPC, HOXB5, HOXB7, HPF1, HR, HSPA5, HTATSF1, HYI, IFT27, IGL, JPT2, KLF6, KRT17, LCN2, LDAF1, LMNB1, LPAR2, LPAR6, LSM4, LY6E, MACO1, MAFB, MECOM, MRPL55, MRPS2, MSMO1, NDRG3, NDUFB6, NKIRAS2, NUDT18, OSBPL3, PARP6, PIERCE2, PIGR, POGLUT1, PPP1R7, PREP, PRKCH, PTEN, RAB34, RALBP1, RIOK3, RPL30, RPL32, RPL9, RRBP1, RUSC1, RXRB, SAMD9, SAMM50, SCEL, SCNN1G, SDF2L1, SEC24B, SH3D19, SIGLEC8, SLC44A1, SLK, SLURP1, SMC6, SNRPN, SORBS2, SPG11, SPINK5, SPRR1A, SRP14, ST6GALNAC4, STN1, SUCLG2, SUDS3, TARDBP, TBC1D10A, TES, TIE1, TMC5, TMED5, TOMM40, TRIO, TSC22D2, UACA, UBE2G1, UBL7, ULK3, UQCR10, USP11, USP9X, VPS35, VSIR, WASL, WDR89, WNK1, ZBTB7A, ZFP36L1, ZFP90, ZNF593
Column: 1471-2164-9-64-S1.doc-0-Symbol
Caption: The mean tag counts were compared between NC tissue samples (libraries N**1**)  Additional file 1Genes differentially expressed in the early stages of neoplasia. Scales tags differentially expressed between normal and CIN I/II  Click here for file

Paper: PMC2277413
